Paper: PMC4828646
Source: Rummagene, which extracts columns of genes from supplementary tables. Genes are given as human symbols even where the study used another organism, and not in the table's order.

Column: srep24202-s1.docx-0-Surface_biomarker
Caption: Supplementary Information
Genes (5): CD34, CD44, NT5E, PTPRC, THY1
